Paper: PMC12120771
Source: Rummagene, which extracts columns of genes from supplementary tables. Genes are given as human symbols even where the study used another organism, and not in the table's order.

Column: ADVS-12-2404938-s003.docx-0-Gene_Name
Genes (46): AR, ARID5B, BHLHA15, CREB3L1, CREB3L2, CUX2, DLX1, ELK4, FOXO3, GATA2, GLMP, GRHL2, HOXA13, HOXB13, IRX4, KLF15, KLF9, MESP1, MYC, NFIX, NKX3-1, NR2F2, REST, RORB, SIM2, SIX5, SOX9, SPDEF, TBX1, TBX3, TEAD2, TEAD3, THRB, YBX3, ZBTB16, ZBTB42, ZNF217, ZNF350, ZNF385B, ZNF589, ZNF613, ZNF614, ZNF615, ZNF649, ZNF680, ZNF761

Column: ADVS-12-2404938-s003.docx-1-Gene_Name
Genes (56): AHDC1, ARHGAP35, ASCL1, CENPA, CIC, CREB3L3, CXXC4, DLX5, DLX6, DNMT1, DOT1L, E2F1, E2F7, FOXA2, FOXM1, FOXO6, FOXP4, HES6, HOXB2, HOXB3, HOXB5, HOXB7, HSF2, INSM1, KLF10, KLF11, KLF13, MAF, MBNL2, MLXIP, MLXIPL, MYBL2, NKX2-1, NKX2-2, NR1D2, NR2F1, POGK, PROX1, RBPJ, SALL2, SATB1, SIX3, SMAD9, SMYD3, SOX13, SOX2, ST18, TCF12, TEAD1, TP73, ZBED5, ZIC2, ZNF367, ZNF496, ZNF512, ZNF711

Column: ADVS-12-2404938-s006.xlsx-Sheet1-Gene_Name
Genes (126): ADNP, AEBP1, AKAP8L, ANKZF1, ATF4, ATF5, BAZ2A, BHLHE40, CC2D1A, CEBPZ, CENPB, CENPX, CGGBP1, CHCHD3, CREB3, CREB3L4, CREBL2, CREBZF, CTCF, CXXC1, DDIT3, DNTTIP1, DRAP1, E2F4, E4F1, EHF, ELF3, ELK1, EPAS1, ERF, ESRRA, FOS, FOXA1, FOXK2, GLYR1, GPBP1, GPBP1L1, GTF2I, GTF3A, HES1, HIF1A, HMG20B, HMGA1, HMGN3, HSF1, HSF4, IRF3, JUN, JUNB, JUND, KDM2A, MAX, MAZ, MBD3, MBD4, MBD6, MLX, MTERF3, MXD4, NFE2L1, NFE2L2, NFIL3, NFYA, NME2, NR1H2, NR2F6, PA2G4, PATZ1, PBX3, PCGF2, PHF1, PIN1, PREB, RBCK1, RELA, REPIN1, REXO4, SAFB, SAFB2, SCMH1, SGSM2, SKI, SLC2A4RG, SON, SOX4, SP1, SREBF1, SREBF2, SRF, STAT1, STAT2, STAT3, STAT6, TCF3, TFCP2, TFDP1, TFE3, THAP4, THAP7, THYN1, TSC22D1, USF1, USF2, VEZF1, XBP1, YBX1, ZBTB7B, ZFP91, ZKSCAN1, ZNF146, ZNF207, ZNF22, ZNF24, ZNF32, ZNF358, ZNF362, ZNF384, ZNF395, ZNF428, ZNF598, ZNF664, ZNF672, ZNF692, ZNF706, ZNF76, ZNF768

Column: ADVS-12-2404938-s002.xlsx-Sheet1-GeneName
Genes (213): ADNP, AEBP2, AKAP8L, ANKZF1, ARHGAP35, ARNT, ARNT2, ARX, ASH1L, ATF2, ATF6B, ATF7, BACH1, BAZ2A, BAZ2B, BBX, BPTF, CASZ1, CGGBP1, CREB3L2, CSRNP2, CUX1, CXXC5, DMTF1, EHF, ELF1, ELF2, ELF3, EPAS1, FOXJ1, FOXJ3, FOXK2, FOXN3, FOXO3, FOXP1, FOXP4, GATA2, GLI4, GLYR1, GPBP1, GPBP1L1, GRHL1, GTF2I, GTF2IRD2, GTF2IRD2B, HBP1, HINFP, HMBOX1, HOXB13, IRF1, IRF2, IRF3, IRF6, JUN, JUNB, KAT7, KCNIP3, KDM2A, KDM5B, KLF10, KLF3, KLF5, KMT2A, L3MBTL1, LEF1, MAX, MBNL2, MECP2, MLXIP, MXD1, MYB, MYSM1, NCOA1, NCOA2, NCOA3, NFE2L1, NFE2L2, NFIA, NFIB, NFIC, NFIX, NFKB2, NFX1, NFYC, NPAS2, NR1D2, NR2C1, NR2C2, OVOL2, PBX2, PBX3, PCGF2, PHF21A, PLSCR1, POU6F1, PRDM2, PRR12, RARA, RARG, RBCK1, RBPJ, RBSN, RELA, REPIN1, REST, RFX3, RREB1, RXRA, RXRB, SAFB, SALL4, SCMH1, SETDB1, SGSM2, SIX4, SKIL, SMAD3, SMAD4, SON, SOX9, SP1, SP100, SP110, SP140L, SP2, SP3, SRCAP, STAT2, STAT3, STAT5A, STAT5B, TBPL1, TEAD3, TFCP2, TFDP2, TFE3, TGIF1, THAP6, THRA, TMF1, TRAFD1, VEZF1, ZBTB21, ZBTB38, ZBTB44, ZBTB7B, ZKSCAN1, ZKSCAN8, ZNF148, ZNF160, ZNF207, ZNF217, ZNF224, ZNF260, ZNF266, ZNF28, ZNF282, ZNF302, ZNF320, ZNF337, ZNF347, ZNF362, ZNF395, ZNF410, ZNF415, ZNF417, ZNF429, ZNF440, ZNF444, ZNF451, ZNF462, ZNF471, ZNF473, ZNF493, ZNF496, ZNF512, ZNF517, ZNF518B, ZNF528, ZNF529, ZNF544, ZNF561, ZNF562, ZNF573, ZNF585B, ZNF586, ZNF587, ZNF609, ZNF611, ZNF652, ZNF662, ZNF664, ZNF677, ZNF680, ZNF703, ZNF704, ZNF721, ZNF736, ZNF737, ZNF740, ZNF76, ZNF789, ZNF814, ZNF816, ZNF827, ZNF83, ZNF846, ZNF875, ZNF880, ZNF91, ZSCAN18, ZSCAN30, ZZZ3

Column: ADVS-12-2404938-s001.xlsx-Sheet1-GENE
Genes (29): AHDC1, CIC, CREB3L1, CXXC4, DLX5, DLX6, DNMT1, HOXB3, HOXB7, HSF2, MAF, NFIX, NKX2-2, NR1D2, RBPJ, SALL2, SATB1, SIX5, ST18, THRB, TP73, ZBTB42, ZNF350, ZNF367, ZNF613, ZNF614, ZNF615, ZNF649, ZNF711
